Paper: PMC9046089
Gene lists read by software from the paper's tables and supplementary files (Rummagene). Names were converted to human gene symbols, whatever the organism studied; row order is not kept.

Column: 41586_2022_4638_MOESM11_ESM.xlsx-Fig_4a-Unnamed_19
Genes (6): CCNA1, CNBP, FBXO48, LIN54, MYBL2, NF2
